Gene lists read by software from the paper's tables and supplementary files (Rummagene). Names were converted to human gene symbols, whatever the organism studied; row order is not kept.

Genes (20): CCT3, CKS2, CXCL10, ENO1, HSPE1, LY6E, MCM5, MFAP2, MIF, MLLT11, MMP11, PDIA4, PSMA4, PSMD11, PSMD8, RPN2, S100A11, SPP1, TMSB10, TUBB
Column: CAM4-12-5718-s001.docx-0-co_gene
Caption: surgical team. The clinical information details of patients are respectively shown in Supplemental Section **3.1**  Appendix S1  Click here for additional data file

Paper: PMC10028137
